Paper: PMC10869556
Gene lists read by software from the paper's tables and supplementary files (Rummagene). Names were converted to human gene symbols, whatever the organism studied; row order is not kept.

Column: DataSheet_2.xlsx-Table_S5-Unnamed_1
Genes (773): UBLCP1 TRMT61B IDUA NUP214 TBC1D2 PLK1 PGR XYLT2 TMSB4X BARX2 SCLY HELZ2 WDR5B RASA2 CCDC107 THUMPD2 PLBD1 HMX2 IL17RE CKMT1B PDE2A GUCA1A SCYL3 GUF1 KDM4B STT3B GNAI1 CLCN4 CCNE1 FANCA GABARAPL1 PIM3 SLC4A1 CX3CL1 AP1G1 MOSPD2 SLC30A9 NSMF ENOX1 MIER3 INCENP DPP9 IL2RG P2RY2 KATNAL1 USP42 FBH1 SNX20 PIN4 PDS5A LPAR6 SRSF2 NSUN2 RARRES1 LZTS2 LRRN4 CACNA2D4 GSTM3 PRCP INKA1 EDRF1 TRIM32 PEAK1 ZHX1 SLC6A6 ANAPC2 RAF1 TMPRSS15 TRMT9B FICD TUBE1 STK11 SHE AGXT2 FOXS1 PDCD11 ELF1 EPHB6 UBA1 RHOC MTFMT KREMEN1 STING1 GAS7 KATNAL2 RAG1 CPOX PAMR1 RPS7 HIPK1 PRR11 PLSCR1 IRF1 CCNG2 CHIA NECAP2 DMBX1 TNFAIP2 SRPK2 ADH6 TMEM116 RHCG MAST2 FTH1 FREM1 VPS37C RRAGD DPY30 STEAP4 PDCL FES TFG RAB1A SRP14 PPIH PPEF1 DHFR NR1H4 TNFRSF11A SLC5A11 TNFRSF1A EEF2KMT PLPPR2 AFMID SLC39A1 INTS6 FYB1 WASHC4 TPR NEDD9 SOCS3 BCL10 PSTPIP1 ENO1 PPFIA2 SLC7A6OS NUP153 DZIP1 CALM1 ABI2 NAT10 ORMDL3 FOXA2 PSMA4 RND2 VEZT MYMK GAS6 LRRC7 NRBP2 CENPW ATP12A SEC31A TP53INP1 DLX1 CTTNBP2NL C1QB BST1 GJB3 ACTB PLA2R1 IRF8 UTP6 MAPK8IP3 MARCHF3 NVL RPA2 CLIC2 ERI3 SMNDC1 DELE1 PRDM1 KIF20B NCAPH2 RMC1 OTUD7A MGST1 OTOP3 RHNO1 EHF SOD3 NDUFB10 SLC16A3 NCF1 SOCS6 CHRNB2 DLGAP5 ECSCR RYBP PLEK2 GTF3C5 THOC5 PLCB2 CTNS BLMH CASP6 UHRF1 SMARCC1 IL12B CHRM2 SHISA5 SPECC1L SGCB SLC26A3 WDR93 NDUFAF1 SLBP LRP2 MYH9 SACK1H HS6ST2 MMP7 AMDHD1 CCDC134 LBR ATP6V1B2 SFRP1 LIPI ZNF207 PIP4P2 AMER3 WAPL TGDS ACOD1 PRPF39 MMP27 MTDH RAPGEF5 SH3RF1 GLDC BIRC7 LCP1 FBXL20 ASMT VCP APP TRPM8 TXNRD3 RBM6 SHROOM4 PDGFB YWHAZ SGPP1 ZSWIM6 DSG4 KCTD16 MOV10L1 GOLGA7 PSMD3 ODF2 ODR4 SYNCRIP SLAIN2 CASP7 RIMS2 HCN1 GNB1L PMAIP1 OSBPL5 SVIL AGFG1 UQCRB BCLAF3 ATP10D ELK3 IFITM5 TRAF5 TNIP3 CHMP7 TOP1MT TMEM131L MYB ZC4H2 PLEKHB1 TBC1D20 PPEF2 CAB39L NRIP2 RAPSN PRKD1 POGLUT3 LIG3 GOLGB1 PDXK XKR6 NDUFC2 NECAB3 OASL HUS1 ACKR4 F2RL2 TTF2 CDKN2C BNIP3 DYNC1LI2 FEZF2 DTX3L PITPNC1 GABRA4 ITGA4 NCAPG SLC32A1 NEK2 PVALB TMEM231 FOXO4 VDAC1 RARA EAPP KPNA6 HDAC8 TTC5 DOCK8 CPN2 CAPZB PKHD1 CST3 ANXA6 SRGAP1 CDCA3 GRP ZBTB49 AMN1 PI4K2A SYPL1 MTM1 SNX7 AGPS ADAM10 ENTPD4 ABHD14B DRG2 CCR2 KHDRBS2 METTL25B CFAP70 ETV7 SCN2A ZZEF1 RBBP5 ADORA2B RYR2 TMEM123 SPTLC2 CDC20 PABIR1 IL6ST NDE1 FHDC1 NUMB NOM1 POC1B PLEKHO1 INA ESRP1 ARRDC4 SNRPG POLE ATP2B1 RASL10B AMBRA1 MYOF EIF4G1 BLOC1S5 PSKH1 HIF1A MYCBPAP AFF4 MYO1F FOXK1 GALNT14 FBXO43 PLEKHA8 PYROXD1 ATP8B2 RNF34 TPCN1 USPL1 CNGA2 ZNRF2 TOPBP1 CMTM7 AQP3 TRIOBP CXCL12 CBLB PCDH18 PINK1 CHST13 RESF1 PRDM11 PRPF4 APBA2 MSN NYAP2 CCDC88C MYSM1 CKS2 SNX25 KCNK16 ZBTB7A PNRC2 ZBTB34 VAT1 PCSK6 PITPNM2 IL18R1 KRAS INPP5F AADAC C8G MAN2C1 TOR1B CGAS PTX3 PIGQ GPR148 MPHOSPH10 STARD4 PRKAG1 PMS2 PIK3AP1 PSMC3IP SPG11 CRYZL1 ZNF830 CACNA1I CLDN16 MYEF2 CAPN11 CLCN3 TRIM8 PIGZ IL17D ATE1 SURF4 COPB1 GRM8 PATL1 VPS33A EIF4E2 FLI1 TFPI ESD CCNL2 PIK3C3 STK17B TRMU VXN GTF2A1 IRAK1BP1 INTS2 UXS1 SAP30 ALS2CL CTSA RIMOC1 SQLE OTUD4 S100A12 CHGB C3 BAIAP2L2 RAN UPRT KIF5C HMCN1 SYCP2L STRN3 SMPD2 IFFO1 DCTN2 PPARD TRIM13 MINDY1 ADSL MAP3K1 ADPRS ZNF217 SHROOM3 WDR12 IDH1 MYO1E PMF1 RAC2 CTSG PIAS2 CD74 SLC5A6 PSMD14 SORCS3 MCM7 SDCBP ELMOD1 PDIA5 SLITRK3 RASSF6 TGM2 SCAMP2 CHAC2 ENTPD5 CCR4 CARD11 PPFIA1 AMPH STUB1 TES HOXD13 DEUP1 ABTB2 CHEK2 AGPAT3 PSMB6 TBL1XR1 PRC1 ST6GAL2 MICAL3 RPSA TNFRSF9 DIS3L2 METTL6 LYPLA2 ANO1 ECI1 FGF20 ORAI1 FOXK2 SLC25A22 SETD1B RNF114 KLHL42 METTL25 IQGAP2 UQCRC1 ACHE GDPD1 MAD2L1BP STEAP3 TGFBRAP1 IRF4 MCC CTSC ICOS SLC12A7 ARHGEF17 SRGN ANO5 MND1 EIF4G2 SMURF1 ECM1 IFIT5 CEP55 DERL3 OGFOD1 GDAP2 ENPP5 COL4A2 IFT20 LYPLAL1 YJU2 SAMD7 NECAB1 SLC26A7 ADAM17 PLCXD1 RNF126 RRM2 HPS5 SPAG1 CD164 NUDT2 TRMT11 RPS24 PTPRC CALHM2 CTBP1 IFI30 BNC2 RBBP8 PRIM2 CKAP2 HDAC10 CD44 LINS1 CAPN15 CHMP6 DESI1 TMEM230 CMTM6 OSMR ACP5 CHRD NCAPD3 GLUL CELSR1 ARHGEF1 MGAT4A PTPRU C9orf72 PBRM1 SMC1B SMAD2 CCNA2 RASAL2 FAM3A CDC16 NLN RRP7A SOS2 EVL NPR2 DOP1A PPP3R1 KDELR3 GCH1 GOSR1 FAM53B REC114 PARP3 REL RNF216 ANKFN1 JADE2 KLHL6 SPOP LNPK GPR50 GZMA TFAP2A TCHH VPS4B POLE2 GNRHR PLEKHA3 CACNA1C TECR SGTA LCK RAB10 PIGA NMNAT2 ADI1 PTAFR SPC25 BTBD8 MIEF2 IRAK4 NDUFS8 DGKB AARS2 TRPM6 TTL SLC1A3 PTN CAP1 IL17RA TDG ITPR3 DUSP7 KAZALD1 VEZF1 PRPF40A CYFIP2 PTBP1 PTGFR CNN2 AP3M1 F9 RAB29 RDH11 STEAP1 PGM3 SLC17A8 TNIP2 LDHA TMEM47 GPC5 BBS2 DTHD1 METTL5 VGLL3 MGAT2 TGFBI CAPRIN1 PLK4 KCTD10 SERPINE2 RPL27A FGF16 SS18 PHC2 SLC25A10 BARX1 EAF1 ADGRB3 OLFM1 SYNPO RAB27A NEIL1 DNAJC11 FPGT RALGAPA2 SAMD4A LARP7 PRRC1 SSC4D DNAJA2 TNS1 NOTCH1 SGSM2 TTC3 HNF1A ATRAID MACROD2 NKAIN1 EYA3 IHO1 NRK ARHGAP11B HAVCR2 CYTH1 CDC25B DIAPH3 RABGEF1 GNA13 CSF1R SELP LYN AK4 DNAJB14 ZC3H12A FRMD5 BRWD3 TARDBP SH3TC2 NFAM1 GDPD4 GPD1 PLXNA2 PRPF3 STAG1 SLC46A2 GNB5 ECT2 ATP9A RIC1 GLIS1 URB2 SH3GL3 TUBA3C SRFBP1 GCFC2 ENTPD1 MICAL1 ST6GALNAC6 UNC119 CAAP1 ITGAV SLC38A1 PLAGL2 SASH3 E2F4 MARK4 MXRA5 BCL6 ACAA2 EIF2S1 ACAD9 SLC3A2 NUS1 SGMS1 NHS

Column: DataSheet_2.xlsx-Table_S6-Unnamed_1
Genes (111): S100A12 BCL6 IL2RG CXCL12 RAB10 PRDM1 ADAM10 SLC46A2 RAC2 C1QB STING1 RAG1 CD164 SLC3A2 IRAK1BP1 IL17RE DOCK8 CD74 RARA CTSC CCR4 RAB1A OTUD4 STK11 TRAF5 LYN NFAM1 FANCA SOCS3 CCR2 PTAFR CHRNB2 TPR ADORA2B PAMR1 ELF1 CBLB CX3CL1 IL12B HIF1A IL17D IL6ST SASH3 NCAPH2 C3 PTX3 CGAS TRIM13 CMTM7 THOC5 HIPK1 IFIT5 RAB27A AQP3 REL ICOS NOTCH1 IFI30 TPCN1 RNF216 IL17RA IRAK4 IL18R1 PDGFB ACOD1 TRIM32 MSN SRPK2 ECM1 OASL PLSCR1 LCK PSMA4 ORMDL3 BST1 AMBRA1 GZMA IRF4 PSTPIP1 ADAM17 BCL10 BIRC7 ACKR4 HAVCR2 CASP6 MYH9 SRGN ORAI1 KPNA6 TNFRSF11A TRIM8 LCP1 ACP5 ATP2B1 IRF8 TBC1D20 CSF1R IRF1 FYB1 KLHL6 SOS2 NR1H4 FES ZBTB7A SCYL3 ZC3H12A ITGAV MAST2 PTPRC TMEM131L PPARD

Column: DataSheet_2.xlsx-Table_S7-Unnamed_1
Genes (6): TRIM13 TRMT9B CHRD CNN2 ADAM10 BCL10

Column: DataSheet_2.xlsx-Table_S8-Unnamed_1
Genes (134): NEDD9 F9 SLITRK3 RDH11 SHROOM3 RRP7A PLEKHA8 CNGA2 GPR148 TES PLBD1 USP42 COL4A2 RHNO1 F2RL2 PPEF2 LINS1 IHO1 PTBP1 SS18 NECAP2 IL17D WDR93 CDC16 PRKAG1 MYOF TNFRSF1A FHDC1 PIGA EPHB6 UHRF1 SFRP1 ASMT SETD1B MOSPD2 AMER3 CAPN11 RAB10 NR1H4 DELE1 CASP6 PRDM1 SURF4 MOV10L1 CNN2 TMPRSS15 HUS1 DMBX1 TCHH PCSK6 EIF2S1 SLC5A11 MCC RESF1 SCLY IFFO1 MICAL1 LNPK TRIM13 SLC30A9 CFAP70 PRC1 CALHM2 TDG GPC5 ATRAID PLSCR1 PMAIP1 YJU2 PVALB PRIM2 PKHD1 LRP2 RABGEF1 MARK4 RRM2 HELZ2 CAP1 TMEM231 CASP7 SGMS1 SLC17A8 FEZF2 CELSR1 DEUP1 PDIA5 SYCP2L CLDN16 NVL SLC26A7 CD44 HDAC10 REC114 KCTD16 KATNAL2 SLC39A1 CTNS PDS5A FBXO43 BCL10 BNC2 SNX25 WASHC4 METTL5 DTX3L GSTM3 POLE2 VPS4B NAT10 NECAB1 STEAP3 PRDM11 SPG11 ANO1 SYNCRIP PLCXD1 ZNF217 VAT1 KDELR3 SACK1H USPL1 MAST2 ACHE MXRA5 CTSG SNRPG OTUD7A GUCA1A MARCHF3 MYSM1 NRBP2 CCNE1 KCNK16 PBRM1

Column: DataSheet_2.xlsx-Table_S9-Unnamed_1
Genes (200): OASL USPL1 DTX3L CYFIP2 ZNF207 BIRC7 SYNCRIP XKR6 VAT1 TRMT11 SEC31A REL POLE2 CDC16 PINK1 POC1B PLEKHA8 DEUP1 ACHE SLC17A8 TRIM8 NVL ADAM17 ORAI1 DOP1A SLC39A1 KCNK16 SSC4D DESI1 ACP5 SLC7A6OS PRPF4 XYLT2 CAAP1 PDIA5 WDR93 KDELR3 PLEKHA3 TFPI CNGA2 CPN2 ZC4H2 MIEF2 IDH1 SNX7 CALHM2 OTUD7A VPS4B SETD1B RASSF6 KCTD16 SFRP1 PYROXD1 PRPF39 HCN1 FRMD5 MCC NEDD9 LYPLAL1 COL4A2 FOXS1 ANO1 TRIM32 EAPP PAMR1 RDH11 PSKH1 YWHAZ VXN KPNA6 SYCP2L METTL6 REC114 DELE1 RNF216 SS18 ZHX1 RIMOC1 CNN2 TRAF5 TP53INP1 FGF20 MXRA5 ATP9A AMER3 NLN PRIM2 FBH1 ARHGEF1 TMEM230 SLC5A6 NECAB1 PPARD PNRC2 RAB10 CLDN16 TCHH TDG USP42 LARP7 RHNO1 PARP3 KRAS PKHD1 DTHD1 MYB ARHGEF17 SYPL1 PGR PLBD1 CARD11 MOSPD2 LNPK MIER3 SLC26A7 RRP7A IHO1 TMEM116 PRRC1 KCTD10 UBA1 NPR2 GPD1 HDAC10 SHROOM4 BAIAP2L2 TFG HNF1A VEZT CHRD PDCL LIG3 ZSWIM6 PRKD1 THOC5 TMEM231 CD164 PCSK6 HDAC8 MAST2 EIF2S1 RABGEF1 PBRM1 TMPRSS15 SURF4 EPHB6 CASP6 SH3TC2 RAG1 MOV10L1 RNF126 FOXA2 ANKFN1 PI4K2A CACNA1I GPR148 BNC2 ADSL FOXK2 ENTPD1 ZNF830 GUF1 PTBP1 WDR5B MICAL1 SLC26A3 TRIM13 BCL10 TES GDPD4 SLC5A11 DPP9 TRPM6 DUSP7 WASHC4 ZC3H12A GPC5 ADAM10 CHMP6 PGM3 RND2 YJU2 TBC1D20 CHAC2 SCLY SRP14 GUCA1A METTL5 TNS1 CTTNBP2NL DNAJB14 NR1H4 SPG11 TTL HMX2 HUS1 CAP1 FBXO43 TRMT9B FREM1

Column: DataSheet_2.xlsx-Table_S10-Unnamed_1
Genes (185): MYMK NECAB1 SRFBP1 UPRT AADAC NKAIN1 MIER3 FOXK1 MIEF2 GPD1 UXS1 TNFRSF1A KCNK16 PLEKHA8 FREM1 SGTA NR1H4 THOC5 UTP6 GPR148 ACAD9 PBRM1 GSTM3 DOCK8 PTBP1 TRIM32 GNB1L RAB29 TMEM230 DERL3 ABTB2 RAB10 FOXA2 METTL5 DTHD1 RDH11 RHCG SEC31A FGF16 MICAL1 MOV10L1 SMURF1 EPHB6 ATE1 TNFAIP2 FBXO43 COL4A2 CD164 NOTCH1 RAG1 KLHL42 DHFR GUF1 SLC7A6OS HNF1A DLX1 DPY30 UQCRC1 OASL TCHH VPS37C CCNL2 GUCA1A NDUFB10 NUS1 KCTD16 CNN2 CTSG HMX2 SURF4 SLC26A3 MYO1E PHC2 GTF3C5 ICOS RAPSN ZHX1 ZSWIM6 SLC26A7 SLC5A6 AGXT2 CTTNBP2NL CCDC134 CACNA1I SLC5A11 SMAD2 VXN PDIA5 PLBD1 TRPM6 RNF114 CLDN16 IHO1 WDR93 CNGA2 TMPRSS15 WASHC4 CHMP7 HUS1 IQGAP2 ADI1 PSMD14 GDPD4 FBXL20 PKHD1 PCDH18 ACHE BCLAF3 AMDHD1 BIRC7 ECI1 ARHGEF1 CTBP1 EAPP LRP2 WDR12 PI4K2A CDC16 SMC1B USP42 TES TRIM13 MOSPD2 OTUD4 DELE1 RHNO1 PCSK6 SFRP1 USPL1 TDG CAP1 LNPK VGLL3 AMER3 XKR6 TFAP2A VEZT SLC17A8 KDM4B FEZF2 YJU2 MXRA5 AGFG1 PPARD PIGQ FHDC1 METTL25B POLE2 SYCP2L TGFBRAP1 GOLGA7 GPC5 ANKFN1 CALHM2 NVL REC114 ARHGAP11B SS18 NDUFAF1 SLC4A1 CACNA2D4 BAIAP2L2 BCL10 EIF4E2 SETD1B INPP5F RABGEF1 CHAC2 ADSL CASP6 NEDD9 SYNPO PDS5A SPOP SYNCRIP VPS4B PPFIA1 URB2 DEUP1 RRAGD SYPL1 GNB5 VDAC1 NCAPH2 PDCL

Column: DataSheet_2.xlsx-Table_S11-Unnamed_0
Genes (14): TLR2 IL18 TNFSF15 IL6 ACOD1 CCL4 TLR3 TLR1 IL17D IL22 IL12B TLR4 IL1B TLR7

Column: DataSheet_2.xlsx-Table_S13-Unnamed_1
Genes (19): FGF19 BTK FLT3 TRIM28 ACE2 IL7 PAX5 NR1H4 EXO1 IL12B BMPR1B CDH17 LIF RAG1 PLA2G2E SEMA4A CD276 NCAPH2 IL5RA

Column: DataSheet_2.xlsx-Table_S14-Unnamed_1
Genes (175): STYX SBF1 TMPRSS6 VCPKMT FKBP8 SYNCRIP PARD6G CHTOP CLCC1 IRF6 DHX16 CAPRIN1 EIF2S1 GM2A FN3KRP TMEM50B OTUD5 CFAP70 TMT1A RPS6KB2 HAP1 ABCA4 ZSWIM8 KLHL31 TOGARAM1 AARS1 MYRIP ST7 USPL1 BCAR1 GGT5 CUTA FBH1 CFAP100 LMBR1L RNF207 SLC11A1 FEM1A ACTG1 HAND2 HOXA2 TRPT1 CDH20 KIF24 PDE3B HDAC10 E2F7 SERPINE3 ACOT4 OLFML2A POP5 PPEF2 CDC6 RAC2 PHLDA1 ODF2L RNF114 CRY2 CKAP2 KATNAL2 RABGEF1 IL17D HKDC1 A1CF EPB42 TRIM13 ATP6V1A PYGB SEC23B SNRPG PNPLA4 SLITRK3 TENT2 SPOP ZSWIM6 DNAI4 NUP214 GUCY2C ZHX1 UBL7 STAG1 TNS1 TRAPPC9 GPR149 PGM1 NOS3 CCR6 OCA2 DMBX1 EAPP NR0B2 CAPN11 TLK1 AFMID DNAJC11 ZNF217 SDR16C5 SERPINC1 H4C3 FLRT3 CNMD CDS2 ARHGEF39 AGBL1 ASXL2 ANKRD1 CIZ1 DUSP16 DAPK2 LSM2 COX5A TDRD5 ZAR1L QSOX2 LNPK CNTN6 EIF5B PPARD STYXL2 NABP2 PPP1R13L PVALB GNL1 OCSTAMP SS18 POU3F1 FHL1 DEFB4A CEP68 IL17C F9 PITPNC1 PDS5A RPRM PPCDC PRKCH GNAI3 VPS4B MICU3 UBA6 NVL KRAS PIMREG G6PD ASH2L CHAC2 SRFBP1 LRRC40 TMX1 WDR5B NDUFAF1 DGKG HDC PTPN5 FBXL20 RAPSN CTRB1 ATRAID MTMR9 SMYD1 DDI2 MIER3 FGFR4 UTS2R F2RL3 MAP3K2 ASMT PYGL MPLKIP MAN1B1 DNA2 PRR11 ARHGEF16 GABRB1 SLC71A1

Column: DataSheet_2.xlsx-Table_S15-Unnamed_1
Genes (35): USPL1 EAPP RABGEF1 MIER3 NUP214 POP5 FBXL20 STAG1 CLCC1 GGT5 MAN1B1 ZSWIM6 CHAC2 FKBP8 DNAJC11 G6PD PITPNC1 SRFBP1 RAPSN FHL1 LNPK PYGB OLFML2A SDR16C5 SYNCRIP MYRIP BCL10 ST7 CHTOP SPOP CRY2 ZNF217 EIF2S1 TNS1 SS18

Column: DataSheet_2.xlsx-Table_S16-Unnamed_1
Genes (159): CDYL2 CASP6 KPNA1 OTOP3 PLBD1 EDNRA ADORA2B MCM7 MYH9 EVL RRM2 IRF1 YME1L1 ABI2 JADE2 PDS5A ANO5 SAP30 ACOD1 ZNF800 RNF34 IL17REL SNX25 ALMS1 NFATC3 SRGN GZMA NSUN2 GUF1 ST6GAL1 ZNF518A ZC3H12A GPX1 PIGA CHMP6 ALDH4A1 PLAGL2 EGLN3 CMTM7 STEAP4 REL RARRES1 CXCL12 UTP6 SHISA5 SERPINE2 PTPRC TDG ACTR3 CNN2 TRIM32 MAFB MAST2 TNFRSF11A NSMF FES CYBB SGSM2 PLEKHA8 TMEM230 CDC16 AP1G1 CSF1R PTBP1 ANO1 CDCA3 RSL24D1 PRR11 IFI30 ACTB ITGAV CAPZB PTAFR CPN2 CKS2 DTX3L SCLY ELK3 CD74 SRSF2 SOCS6 VEZT MTDH UHRF1 TNFAIP3 TRIM13 PTX3 NCF1 HDAC10 CAB39L TES FOXO4 CD44 GLDC TBC1D20 C1S CCNL2 ODR4 C8G NVL WDR70 NFAM1 BNC2 PDIA5 CD164 MOSPD2 CCNG2 IRF8 KLHL6 TMEM175 PRCP HIF1A QDPR SOD1 TMCO6 SHROOM3 FYB1 HELZ2 BPNT1 EIF4G1 INPP5F TARDBP FLI1 MYCBPAP ADAM17 LRRN4 FTH1 ZNFX1 LDHA LYN GRM8 C1QB BID ATG5 FERMT1 TMEM123 WASHC4 PRIM2 ANXA6 LCP1 CTSC ICOS KDELR3 GORAB PBRM1 TXNRD3 SLC1A3 ST6GALNAC4 SASH3 CASP7 ZBTB49 PTGFR SLC7A6OS PPIH ZYX COPB1 YWHAQ SETD1B ECM1

Column: DataSheet_2.xlsx-Table_S17-Unnamed_1
Genes (1227): NCAPG RAB8B ESF1 ATG9B CHD1 YTHDF1 SOCS1 AFMID H6PD DHFR SLC17A6 ATP2A2 HDAC10 CDYL2 PDE2A ZYX NVL STEAP1 INTS6 YEATS4 ATP6V1F LEMD3 GRIN2B CAPZA1 HCLS1 METAP2 E2F2 KALRN ATP6V0E2 GRIA2 MRAS BIRC5 PLK1 MYOF BLM PHF24 GAREM1 ARC LAMTOR1 C1QC POLA1 ERBB4 ERI3 SYT4 ZDHHC9 NCOR2 TIPIN TAGLN2 PIDD1 PTX3 ATPAF1 ETS1 NEFH XPNPEP1 SRSF5 SRSF2 HOOK3 FGFR1OP2 COX7A2L TSHZ2 MELK GINM1 TMEM255A SFRP1 TMEM231 CAMTA1 CYLD RASSF1 PACC1 NUDC GLUL ABCG4 PEX5L LDHA NANP KLHL6 LRMDA RNF34 PCDH7 ODF2 KIF2C IL1B PTBP1 ETF1 OPA1 ATP2B2 MTM1 PPP2R1A SERINC5 CASP7 LBR TBR1 CTR9 SLC30A9 SRPK2 ODR4 MRPL17 ZC3H15 PRCP CACNA2D3 GPSM2 GNB5 RYR2 GLRB MFGE8 ITGB1 CXCL8 SPAG1 CNTNAP5 GABRA5 NCKIPSD CLVS1 TLR4 PLSCR1 PHACTR1 NCAM2 SRGN SPC25 NUDT16L1 ATP1B2 ST6GAL1 CAPN15 KRR1 NUP37 CELSR1 NFAM1 ITPR1 ZDHHC12 CCNB2 NT5E DVL1 TOMM22 DBR1 PCDHAC2 CTNNA3 FYB1 MGST1 CERS5 PTPRC ACTG1 MEA1 ADGRB1 ANKFN1 MND1 PALM PRC1 BRCA1 TOPBP1 TTL IK ACKR4 PIP4P2 ADAM15 CGAS ATG5 SV2A MOSPD1 SNX20 ANXA6 PARG CRMP1 SRGAP1 COX6A1 SBNO2 IFT52 THBS1 THOC2 UNC45A UBASH3B BNC2 QDPR BRINP2 RIMBP2 CTBP1 LMO3 FBXL16 BMERB1 EIF3M FGF14 E2F4 RYBP LYPLA2 FERMT1 SLC22A23 ZSWIM7 NFE2L3 ACADM ANKRD11 SAMSN1 WASHC4 RASL10B UBP1 PLXNA2 COQ2 ACER3 PLK4 COL6A2 BRSK2 CAP1 CSTB ATCAY TMEM106B NAA16 SLC16A3 TMEM123 IRF7 NRN1L CHGA SNED1 WDR5B CACNG2 PRKAR1B NECAB3 ALDH8A1 TLE5 PCSK2 KLF13 EPHB6 SLC2A9 IGSF11 UBE2QL1 HERPUD2 PLLP NDC80 SHCBP1 RPS27L BRWD3 IL6ST MAP1LC3A RBM26 CNTN3 CYBC1 TRAK2 HSPA4 CAMK4 CBARP DIAPH3 COL15A1 ARHGAP40 MGAT2 MAP1B ARPC5 FOXG1 APOOL GCH1 SAP30 RFX7 CAMK2A ZDHHC6 CD2AP NFKBIZ RASSF6 CAMKV NUDT1 NDUFB8 STEAP4 SERPIND1 CYBB PLAGL2 SLC4A10 CDH10 BUD23 MPRIP PDLIM7 TBXA2R PIK3CD SLC25A14 RGS18 BCS1L ATMIN KPNA2 LAPTM5 IGSF10 UBXN4 PCF11 NHERF1 UCHL1 SKP1 CNOT6L CTTNBP2 TMTC1 NLGN1 CENPF PDCL CYP24A1 RUBCNL BCL9 MRTFB CDH17 SERPINE2 TPRG1L ERP29 PCCB TMCO6 SYBU ANK3 ENO1 LYAR PPP4R3B IL1R2 COX7C LECT2 GUCY1B1 STING1 YWHAG OLFM4 LYST RIMS4 SURF4 ADAMTS2 HNRNPA3 NSUN2 PSMA4 EIF4E LZTS2 SLC25A22 NMT2 TMEM175 GOSR1 RBPJ VSNL1 ACVR2B SEC16A SOS2 PCP4 HIPK1 INPP5F OLFM1 EAF1 PTPRG DOC2B SLC24A2 TTC5 SYN3 DLGAP5 RMP64 BAZ1A LPAR2 GRM5 TSC22D3 IL7R PAWR COLEC12 PGM2 GPR161 USPL1 GRM8 GPD1 STX1A SLC1A3 ANGPTL2 XDH CHD5 TMEM47 SP2 SLC17A9 CCDC134 TPPP PDXK ATP2B1 DDX5 NUMB SLAIN2 NDRG3 TPCN1 SLC6A6 CASP6 SHISA9 IRF1 CACNA1C GRIA1 ADCY5 VPS4B LGMN MAP3K1 TMEM131L SLC6A1 CAPRIN1 ARNT2 IRAK4 ADAM17 PABPC1 ELAVL4 FADS2 RBBP5 ADGRA3 PDHX PPFIA2 ANO5 FEZ1 RPH3A HDAC1 ST6GALNAC4 CACNA1E PTPRN2 MYO1F SCN1A TBC1D20 DLGAP4 CEP55 SAMD4A ITGA4 SQLE EIF4G1 FBH1 SCLY EEF1A2 RASA2 SEMA3A GRP LARP4B NUCLEOLIN SERPINF1 TCF3 APIP ETV6 FRK NOM1 POLR2C TAGLN3 CYTH3 RNF128 NSMCE1 RUNX1T1 RTN1 CLIC2 TCP11L1 MTBP AGPS IL17REL NDUFC2 NIPSNAP2 PIM3 RAB1A ZSWIM8 CHRNB2 PENK CHST13 PDS5A GRAMD1C SDC1 ICOS UBE2T TMSB4X CSRNP3 PTGFR VEZT PKP2 PPIG STT3B GABRD DTNA ABCE1 LRATD1 KIF15 NCAPD3 CDC16 MTFMT RGS4 HMGA2 ENPP5 MBNL1 FOXO4 ILRUN LYN MFAP1 CDK17 PTGES2 STEAP3 WDR48 NUS1 SCN2B PGM2L1 PKM EGLN3 P3H4 MAFB C8G KCNAB1 ERGIC2 GAP43 ARHGEF9 CIBAR1 AKAP1 CKB SAXO6 CDC20 SMARCC1 SGPP1 DGLUCY PPP3CA STK25 CHL1 IL10 USP31 ZNFX1 ARID5B PLCB1 NEFL UNC5A ATP8B1 IL2RG UBASH3A FBN1 RAB15 RRP7A KHDRBS2 ZBTB7A CNR1 CACNG4 ESRP1 VEZF1 TUBB6 RND1 MAPK10 MXRA5 GABRA2 SEMA3E MARCO NUP153 ACTB STAU1 NIP7 CAPZB PFN1 PTPRN THUMPD2 BBS9 PBRM1 PIN4 ELMOD1 EPB41L1 FKBP11 PODXL2 CAT RIMKLB ATP10D SYNGR1 IGSF9B PTPN7 RPS15 BAZ2A PDCD11 KCNIP4 DPYSL2 FNBP1 PTGES3 TAFA1 FBXO33 EMP1 SSB RERG ATAD5 CYP7B1 EHD2 MINDY3 GLRA3 SGSM2 ZAP70 SNCA NCF1 UTP4 MUL1 ADA2 GABRA1 MED19 BOK NUCB2 PPFIA1 CPAP SLC25A39 RNF114 CMTM7 GTSE1 TGDS KTN1 MTMR12 CARD11 RASGRF2 ZC3H12A PLA2R1 NDE1 DRG2 OMD TCF7 METAP1D DOCK8 ABHD14B PPIP5K2 RPL6 PLEKHB1 SPTBN4 PLD4 PCDH10 TESC EIF3J CLSTN2 PRKCB RBFOX1 NPTXR PCLO CCNA2 DYNLRB1 ENTPD4 FAAH MAN1A1 CCDC32 DAAM1 TPD52L1 FES MTSS2 FTH1 GABRB2 MIEF2 ASTN1 CHMP6 LMO1 SORBS1 SCN2A LRRC4C NETO1 TPX2 CPN2 CSF2RB ROCK1 SYF2 KDELR2 C1S NDUFAF1 KCNA2 PIMREG RFC4 TGFBI RFNG TAGAP DAB2 CYTH4 MTRFR NEK2 TIMP3 ATG13 ITGB2 BOC PARS2 DLGAP1 CAB39L LAPTM4B ANO1 PHRF1 NTS DENND4C ECM1 PMS2 SOAT1 EIF2AK3 POGLUT3 GABBR1 WAPL SNX5 IPO5 RAPGEF5 METTL25 ATM ACOT7 NRXN1 SYN2 PLBD1 CNKSR2 SLC39A1 SRGAP3 RIDA ALG5 ADSL MYO16 GRIA4 ADAMTS1 KCNMA1 TDG PHLDB2 YWHAQ CPOX ZC3H12D OASL POLK ECI1 STMN2 LIN7A ADAP1 VSTM2A HEPACAM2 KCNA1 BST1 SYT1 CYTH1 PRPF40A DCTN2 UQCRQ PARP10 RBBP8 ADGRB3 IQGAP2 ELAVL2 CASKIN1 TOB2 KIFAP3 LCK CALB2 WDR26 GRM3 SAP18 KIF5C RAF1 CCNE1 AP1B1 ZFP36L1 HYOU1 COPB1 ZNF335 SLC12A5 CHRD CHD7 CD44 MYCBPAP PITPNM3 EPB41L4B CLIP4 CBLN2 TFAP2A CUBN PPIH TNFRSF11A ITM2C RBM25 NCAN SEPTIN10 CALM1 CDC25B ACTR3 SNX25 FN1 NDUFAF2 ITGAV TREM2 SOCS6 XPOT GNA11 RNF216 ACAA2 THAP4 TNFAIP3 PARP11 GLIS1 MAML1 CDK5RAP1 REL YME1L1 SPART UTP6 OTOP3 GRIN1 RIN3 ADCYAP1 PSTPIP1 NUCKS1 AQP4 RIMS1 ZNF609 IL18 ATRIP RANBP1 CLCN3 CNRIP1 CD74 KIF20B RAB3C C1R SLC32A1 APPL1 TNFRSF6B MGAT4A ARRDC4 RHBDL1 KIF5B C1QB AAK1 DLGAP2 CPEB4 SMNDC1 LOX NRCAM WBP1L POC1B ELK3 CBX8 GOLGB1 PIANP MTMR10 COL3A1 CDCA3 SYK NAA15 ECT2 RPL27 KIF20A HSPA13 JADE2 SCYL3 URB2 SNCB CAMK2B PTN SRMS SASH3 MYBL2 KHDRBS3 SCAF8 PDE1A BCAN PSMC3IP IRF2BP2 EPHA3 ZFC3H1 LMAN1 SLC44A3 TIPE1 PTPRT B4GALT1 POLE GNA13 DIAPH2 CCK TRIM32 MTMR14 ANKS1B SLC1A2 TDRD7 ATP6V0D1 TOMM5 HIF1A C1QTNF4 UXS1 GPM6A TNIP2 ATP7A MICAL1 FUNDC2 S100A12 SLBP EYA3 SFRP2 LUC7L3 VMP1 GPX8 SNRPD3 RPL4 CKS2 ASNS LCP1 ATP12A MAP2 PSMD3 LRTM2 SLC7A11 AKAP13 POLE2 PMM2 RRAGD ING2 SNAP25 SPTY2D1 DPAGT1 MVB12B GLDC TMEM116 EIPR1 FLI1 GABRE EPHA5 COL6A3 MINPP1 CNN2 RGS7 UHRF1 AGAP2 INTU DENND1B ARPC2 EBF3 EPHA6 SOCS3 AGT ABRACL DCLK1 NSL1 PLPPR4 KIF1A TYRO3 DIS3L2 CALR EIF4G2 GPR37L1 HYAL1 EIF3A PRDX4 MYH9 KATNA1 SFXN4 PPP3R1 MX1 TES RALA JMJD1C SCG5 PCDH17 DOK3 LY96 AK6 ADPRS IQSEC3 GPX1 CHN1 UQCRB STK11 NDRG4 NR1D1 PTPRS LIPG PVALB IRF4 TMEM230 RPS6KC1 DYNLL1 ITGA2 PDIA6 HSP90B1 NLN SUMF1 SNPH ARSB ATP1B3 SOD1 SLC30A6 CALCRL UGGT2 EIF3D ASPNAT SH2D1A MAPK8IP3 CMTM6 KLHL18 FAM53B NSG2 ZNF800 MMRN2 STK10 APP KIF21A RRM2 ACOD1 BIN1 RAP2C IRAK1BP1 IPPK FGG DLK1 CWC22 FANCA RUBCN LAMA4 ATP6V0B FLNB PDCD6 SH3RF1 MTIF3 BPNT1 ARPP19 WDR70 ANK2 INTS2 TIMM10 MCM3 SERINC1 GSTM3 TIMM44 PPFIBP1 THOC5 ATAD1 GTF2F2 PPIE PDGFB PTPN1 SMPD3 NOTCH1 GCFC2 DYNC1I1 FAM174B SHISA5 RAP1B ZBTB24 ATL1 STRN3 PNRC2 APBA2 NPVF MSN SRCIN1 IFI35 PYROXD1 TGM2 PTPN2 PTPRU AQP3 PLEK2 NDUFB2 TLR7 MPHOSPH10 ITPR3 TNIP3 YBX1 VCP KLF4 RPSA WNT5B CSF1R RIC1 MOSPD2 MDN1 MINDY1 DUS2 IRF8 TUBE1 GLIS2 PIK3AP1 CNDP2 TSKU CHRDL2 LDAF1 CBX6 PRR11 CTNS CLSPN ST8SIA3 CPE F13A1 AARS2 CBLB PXN PDIA4 PEBP1 VSTM2L LSAMP DTX3L GRIN2A SAMD8 MTDH NTRK2 OST4 MAP1A EEA1 FAM8A1 GTF2A1 DGKB RXRA FLRT2 WDR12 KCNC2 IL22 PPP2R2C HS6ST2 LURAP1 SGO1 RAN MYB TRADD LRRTM2 ADORA2B PSMD2 KIF1B SGMS1 MAP3K8 CUL2 TXNRD3 SLC5A1 DGKI NEXMIF TRIP11 RASSF3 CSTF2 PSD PCBD1 BCL10 FAM168A ADCYAP1R1 HELZ2 LRRN4 UBLCP1 PLCB2 OPCML MCF2L GRIA3 DKC1 ZC3H13 TTC3 PSMD7 MAPRE2 KCTD2 GNAI2 PTCHD3 TRMU SLC46A2 TRIM13 CRACD NEUROD6 RARRES1 KIF11 NSMCE2 PTPN11 ENO2 GPM6B TM9SF3 COL4A2 DDIT4 CHEK2 ATP6V1B2 MCPH1 EOGT SYT11 GAD2 PARP3 PRIM2 MED10 H3-3A DENND3 MED1 DNM1 IFI30 PPP6C TMSB15B ST6GALNAC6 CALM2 CXCL12 SMARCD2 TRIM8 MANF GALNT15 AMPH FAM135A PNPLA4 CERS2 GABARAPL1 RBMS1 RIMS2 GGACT LRRC17 TRPM3 CD164 UNC119 CSNK1E SCN3A KLF5 KDELR3 AP1G1 ARFGEF3 PRPF3 MYT1L NCAPD2 GAS6 RASAL2 CCNL2 RMI2 STMN3 GUF1 CTSC RGS16 ELF1 PIGA GZMA GPR50 TNFAIP2 ZC3H7A QTRT2 BRINP1 ORAI2 FOXK2 ROMO1 ATP5PF C3 DIABLO SCAMP5 CLSTN1 KCNC1 PARVA TALDO1 DRAM1 NSG1 MAPKAPK2 CLCN4 ELOVL2 CRELD1 GPR65 CAMK1 SERPINB1 STUB1 MAST2 EHF MSC MEX3B FRRS1L CTPS2 PDIA5 MOB3C MAD2L1BP MCM4 SVIL CCDC39 SDCBP GNS PAQR8 ATP8B2 PLEKHA8 GABBR2 GOT1 CLVS2 RPL24 AOAH CBX7 PCDH9
